Source: Rummagene, which extracts columns of genes from supplementary tables. Genes are given as human symbols even where the study used another organism, and not in the table's order.

Genes (26): ZPLD1 TLE4 CCND2 TSPAN8 BCAR1 ADCY5 CILP2 MAEA KCNQ1 BCL11A PRC1 MTNR1B ANK1 MC4R WNT5A BARX2 RND3 NOTCH2 TCERG1L ZFAND3 KCNJ11 CDC123 WFS1 SMIM43 PTPRD HMGA2
Column: fgene-06-00335.nxml--Gene
Caption: looked for evidence of transferability of 106 established T2D SNPs. We had data on 10**3**  GWAS associated SNPs showing local transferability in the AADM StudyNOTCH2BCL11ARND3ZPLD1ADCY5WNT5AWFS1MAEATMEM155ANKRD55/MAP3K1ZFAND3ANK1TLE4PTPRDTCERG1LCDC123TH/INSKCNJ11MTNR1BKCNQ1BARX2LOC1005 07205CCND2HMGA2TSPAN8C2CD4A/C2CD4BPRC1BCAR1MC4RCILP2

Paper: PMC4656823
